Paper: PMC8335674
Gene lists read by software from the paper's tables and supplementary files (Rummagene). Names were converted to human gene symbols, whatever the organism studied; row order is not kept.

Column: JCMM-25-7559.nxml--Gene_markers
Caption: In view of the relationships between CELF**2**  Correlation analysis between CELF2 and relate genes and markers of immune cells in TIMERPuritypCD8ACD8BCD3DCD3ECD2CD19CD79ACD86CD115 (CSF1R)CCL2CD68IL10INOS (NOS2)IRF5COX2 (PTGS2)CD163VSIG4MS4A4ACD66b (CEACAM8)CD11b (ITGAM)CCR7KIR2DL1KIR2DL3KIR2DL4KIR3DL1KIR3DL2KIR3DL3KIR2DS4HLA‐DPB1HLA‐DQB1HLA‐DRAHLA‐DPA1BDCA‐1 (CD1C)BDCA‐4 (NRP1)CD11c (ITGAX)T‐bet (TBX21)STAT4STAT1IFN‐γ (IFNG)TNF‐α (TNF)GATA3STAT6STAT5AIL13BCL6IL21STAT3IL17AFOXP3CCR8STAT5BTGFβ (TGFB1)PD‐1 (PDCD1)CTLA‐4LAG3TIM‐3 (HAVCR2)GZMB
Genes (10): CCL2 CD163 CD2 CD3D CD3E CD68 CD86 IL10 MS4A4A VSIG4
